Paper: PMC12745346
Gene lists read by software from the paper's tables and supplementary files (Rummagene). Names were converted to human gene symbols, whatever the organism studied; row order is not kept.

Column: GLIA-74-0.nxml-TABLE_1-Protein
Genes (8): FXR1, RBM39, RBM14, IGF2BP2, FXR2, MEX3D, RO60, RBMX
